Source: Rummagene, which extracts columns of genes from supplementary tables. Genes are given as human symbols even where the study used another organism, and not in the table's order.

Genes (22): AGR2, APOL6, CEACAM1, CSF1, CX3CR1, DKK1, ERRFI1, FGF2, FYN, GPC3, MCC, NR0B2, NRCAM, PAK1, PAWR, PLAGL1, PTPRJ, SGK1, TIMP3, TMEFF1, VCAN, WT1
Column: nihms136266.nxml--Gene
Caption: although not previously associated with HCC, have been implicated in other forms of neoplasia (**Table 2**)  Partial list of cancer implicated genes aberrantly regulated by the HCC TR mutantsAGR2APOL6CEACAM1CSF1CX3CR1DKK1ERRFI1FGF2FYNGPC3MCCNR0B2NRCAMPAK1PAWRPLAGL1PTPRJSGKTIMP3TMEFF1VCANWT1

Genes (170): AFP, AGR2, ALDH8A1, ANGPTL2, ANKRD1, APCDD1, APOL6, ARAP2, ARHGEF26, ARHGEF9, ARSI, ASPNAT, ATP10A, BBS5, BHMT, BHMT2, BICC1, C1S, C1orf115, CAP2, CCL16, CD14, CDCA7L, CDH16, CEACAM1, CES1, CHN1, CLDN6, CLMN, CNNM1, COLGALT2, CORIN, CSF1, CX3CR1, CYBRD1, CYP7A1, DKK1, DOCK9, DPYD, DSC3, DTD2, ENG, ENPP2, ENPP4, EPB41L1, ERRFI1, F13B, FGF2, FKBP14, FRMD3, FYN, G6PD, GAL3ST1, GDA, GNG12, GPC3, H2AC12, H2BC12, H3C7, HDAC1, HDAC5, HDGFL3, HEPACAM, HERC5, HMOX1, HPX, HSPA12A, HSPB1, HTR1D, IL1R1, INS, ITGB2, ITGB7, ITIH4, KCNAB2, KCNJ10, KLF12, KLHL13, LPCAT2, LY6E, LYZ, MAB21L4, MACROH2A2, MAGEA3, MAP3K20, MASP1, MCC, MEP1A, MKRN3, MNS1, MOGAT1, MSRB3, MTMR8, MUC15, MX1, MX2, MYL9, NEGR1, NPNT, NR0B2, NRCAM, NUBPL, OLFML1, OXA1L, PAK1, PAWR, PCK1, PCSK5, PELI1, PLAGL1, PLCE1, PLP1, PPL, PRKCE, PRKCH, PROM1, PRRG4, PTAFR, PTGR1, PTPRJ, PYGO1, RAB31, RCN1, REDIC1, RNASE2, RNF157, SALL2, SCHIP1, SCN1A, SERPINB9, SERPIND1, SERPINF2, SERPING1, SGK1, SGTA, SIRPA, SLAIN1, SLC22A7, SLC2A1, SLC2A2, SLC37A2, SLC6A12, SLCO2B1, SNX6, SPARC, SPTSSB, SULT1C2, TEAD2, TFPI, TGM4, THRA, TIMP3, TLE4, TMEFF1, TNS1, TRIB2, TRIM2, TRIM73, TRIM74, TSPAN7, TTC7B, TTR, UGT2A3, UGT2B4, VCAN, VPS54, WNT11, WT1, ZNF185, ZNF486
Column: NIHMS136266-supplement-4.xls-Supplemental_Table_S2-Supplementary_Table_S2
Caption: A more comprehensive list of all genes described in this study is provided in **supplementary Table S2**

Paper: PMC2787677
